Paper: PMC4684264
Gene lists read by software from the paper's tables and supplementary files (Rummagene). Names were converted to human gene symbols, whatever the organism studied; row order is not kept.

Column: v1.xml-Table_1-Ataxia
Genes (9): ATXN10, CACNB4, FGF14, KCNC3, PRKCG, SLC1A3, SPTBN2, TTBK2, TWNK

Column: v1.xml-Table_1-Gene
Genes (13): ATXN10, CA8, CACNA1A, CACNB4, FGF14, ITPR1, KCNA1, KCNC3, PLEKHG4, PRKCG, SLC1A3, SPTBN2, TTBK2
